Paper: PMC8639264
Gene lists read by software from the paper's tables and supplementary files (Rummagene). Names were converted to human gene symbols, whatever the organism studied; row order is not kept.

Column: 1901191.f1.docx-1-Official_Symbol_Interactor_B
Caption: Figure S1: HTR3C amplification and expression levels in NSCLC as reported by cBioPortal. Table S1: HTR3 family members' mutual exclusivity. Table S2: displaying 121 total unique interactors of HTR3C  Click here for additional data file
Genes (81): CDC50A, MGAT1, B4GALT1, TPST2, LRRC8A, MANEAL, SLC38A9, TMEM39A, DGCR2, WLS, BPNT2, BRI3BP, EMC8, EDA, TMEM231, ARL6IP5, GP1BB, LMF1, GJA1, DAG1, NSDHL, CHST12, GET1, ABHD3, ENTREP3, FUT8, RNF130, GPAA1, SLC38A10, POMT2, RDH11, LNPK, TMEM223, FAM241B, TMX2, DIPK1A, PGAP1, TMEM186, SEC11C, LEMD3, LMF2, PIGM, SPPL2B, SUN1, SLC35B2, RHBDD1, TMPPE, ALG10, ABHD16A, NHLRC3, HTR3C, GLT8D1, TMEM87A, SEMA4C, PACC1, TMTC3, SLC38A12, C1GALT1C1, METTL25, NETO2, MBOAT7, TMED4, SLC47A1, POMT1, LRFN3, PIGO, UGT3A2, ATP11C, FZD2, DIPK2A, ITPRIP, GRAMD1A, TMEM179B, ENTPD6, DIPK1B, ERMP1, ALG9, KIAA2013, TUSC3, LSR, SPG7
